Paper: PMC11405449
Source: Rummagene, which extracts columns of genes from supplementary tables. Genes are given as human symbols even where the study used another organism, and not in the table's order.

Column: 401_2024_2794_MOESM1_ESM.xlsx-Supplementary_Table_2-DEGs_of_shFUS_myoblasts
Genes (1142): ABAT ABCA12 ABCA3 ABCA8 ABCD1 ABL2 ABLIM1 ABLIM2 ABLIM3 ABTB2 ACAN ACHE ACO1 ACOT1 ACOT11 ACSL3 ACSS3 ACTA1 ACTA2 ACTC1 ACTN2 ADAM12 ADAMTS12 ADAMTS2 ADAMTS9 ADAMTSL4 ADAMTSL5 ADCK5 ADGRB2 ADGRG1 ADM2 ADRA2C ADRB2 AEN AFAP1L1 AGAP2 AGL AGPAT5 AGT AHNAK2 AIF1L AIG1 AIMP1 AIRE AJUBA AK1 AK2 AKAP1 AKAP6 AKAP7 ALDH1B1 ALDH1L2 ALDH3B1 ALOX15B ALOX5AP ALPK3 ALS2CL ANGPT1 ANGPTL2 ANGPTL7 ANK1 ANK2 ANKRA2 ANKRD1 ANKRD33B ANKRD44 ANKRD46 AP1S1 APBA1 APOBEC2 APOBEC3C APOC1 APOE APOL5 APOLD1 ARHGAP6 ARHGAP9 ARHGEF37 ARID3A ARID5A ARL4A ARL4D ARL6IP5 ARMH4 ARPP21 ARX ASAH2 ASAP3 ASB16 ASB2 ASCC1 ASCC3 ASNS ATF3 ATF6 ATOSB ATP1A1 ATP1A2 ATP1B1 ATP2A1 ATP2A2 ATP2A3 ATRNL1 AUH AVL9 AXIN2 AZIN2 B3GALNT1 B3GALT2 BAX BCAM BCAS1 BCHE BCR BEST3 BGLAP BHLHE40 BICD2 BID BIN1 BLCAP BMF BOC BSCL2 BTBD6 BTN3A1 BTN3A3 C10orf71 C19orf47 C1QTNF6 C1orf105 C1orf198 C3orf52 CACNA1S CACNB1 CACNG1 CACNG4 CACNG6 CAMK2A CAND2 CAP2 CAPG CARMIL1 CARNS1 CASKIN2 CASP9 CASQ2 CASS4 CASTOR2 CASZ1 CAV3 CAVIN4 CBS CCDC141 CCDC3 CCDC69 CCDC80 CCDC85A CCDC88C CCDC9B CCNA1 CD14 CD200 CD24 CD274 CD34 CD36 CD55 CD9 CDC42EP1 CDC73 CDCP1 CDH11 CDH4 CDK18 CDK5R1 CDKN1C CDKN2B CEACAM16 CEACAM19 CEBPB CEBPG CELSR1 CEMIP CEND1 CEP126 CEP70 CERCAM CFAP44 CFHR1 CFI CFL2 CHAC1 CHADL CHCHD10 CHI3L2 CHRD CHRNB1 CHRND CHRNG CHST11 CHST2 CIAO2B CKB CKM CLCN4 CLIP3 CLSTN1 CLTCL1 CMBL CMIP CNPY1 CNTNAP1 COBL COG2 COL12A1 COL14A1 COL18A1 COL1A1 COL1A2 COL3A1 COL4A3 COL4A4 COL4A5 COL4A6 COL5A1 COL5A2 COL5A3 COL8A1 COLEC12 COPG2 CORO7 CORO7-PAM16 COX6A2 CPE CPEB1 CPEB4 CPM CPT1C CPZ CRACR2B CRIP2 CRLF3 CRPPA CRYAB CSDC2 CSRP2 CTSF CTSH CUZD1 CYB561A3 CYB5B CYB5R1 CYFIP2 CYP27A1 CYP2R1 CYRIB CYTIP DAG1 DBI DBN1 DBNDD1 DCAF6 DCLK1 DCLK2 DDIT4L DENND11 DEPTOR DGKI DHCR24 DHCR7 DIO2 DIRAS1 DKK1 DKK3 DLK2 DLL1 DMC1 DMKN DMPK DNAJA4 DNAJB5 DNAJC12 DOK3 DOK7 DPP4 DR1 DRAM1 DSE DTNA DUSP5 DUSP8 DYSF EBPL EDA2R EDN1 EDNRB EEF1A2 EEF1AKMT4 EEPD1 EFEMP1 EFHD1 EFHD2 EGLN3 EGR1 EGR2 EGR3 EHBP1L1 EHD3 EIF2S1 ELAVL2 ELOVL3 ELOVL4 EMID1 EML6 EN2 ENC1 ENDOD1 ENO3 ENPP1 ENPP4 EPB41L1 EPHA2 EPHA7 EPHB2 ERAP2 ERBB3 ERI3 ERMP1 ESYT1 ETNK1 EVA1B EXTL1 F13A1 FABP3 FADS1 FADS2 FAIM FAM107B FAM171A2 FAM222A FAM78A FAM9C FAS FAT3 FAT4 FBLIM1 FBLN5 FBN1 FBN2 FBXL16 FBXL22 FBXO33 FDFT1 FDPS FDXR FEM1A FER1L6 FEZ1 FGD4 FGF10 FGF13 FGF2 FHL1 FHOD3 FILIP1 FITM1 FKBP11 FLVCR2 FMN1 FMNL1 FNDC5 FOLR1 FOSL1 FOXN2 FOXO6 FOXP2 FRMD4B FRY FSD1 FST FSTL1 FUS FXYD1 FZD8 FZD9 GAB1 GAB2 GABBR2 GABRE GADD45G GALNT2 GALNT4 GALNT5 GARS1 GAS6 GATM GBP3 GCLM GCNT1 GCNT3 GDF1 GDF6 GDPD5 GFOD1 GGA2 GJA1 GJD4 GLB1 GLT8D2 GLUL GMPR GNAI1 GNAZ GNB3 GNG2 GNS GOLGA8O GPC2 GPM6B GPT2 GRAMD2B GRB10 GREB1L GRIA1 GRIP2 GSG1 GXYLT1 GYG2 GYS1 HACD1 HAPLN3 HDAC9 HDDC2 HES4 HES6 HEXA HEY1 HIP1 HJV HK2 HMGA2 HMGCS1 HNMT HRC HSD11B2 HSD17B12 HSPB1 HSPB2 HSPB3 HSPB6 HSPB8 IBSP ICAM1 ICOSLG ID1 IDH2 IDI1 IDNK IER2 IFI27 IFI6 IFIH1 IFIT1 IFITM1 IGF2 IGFBP2 IGFBP3 IGFBP4 IGFBPL1 IGFN1 IGSF22 IGSF23 IKBIP IL11 IL11RA IL1RAP IL20RA IL32 IL34 IL6R INHBE INMT INPP4B INPPL1 INSIG1 INSYN2A IQANK1 IRF2BPL ISG15 ITGA1 ITGA4 ITGA6 ITGB1BP2 ITGB6 ITGB8 ITGBL1 ITM2C JAG2 JAM2 JCHAIN JDP2 JPH1 JPH2 JPT1 JUNB JUND KANK1 KCNJ11 KCNJ12 KCNJ2 KCNK2 KCNK3 KCNN3 KCNQ4 KCNS3 KIAA1217 KIAA1549 KIAA1671 KIF1B KIF26B KIF5B KLF2 KLF4 KLF5 KLF6 KLHL29 KLHL30 KLHL31 KLHL40 KRCC1 KREMEN1 KRT80 L1CAM LAD1 LAMA4 LAPTM5 LBP LCN8 LCNL1 LDB3 LDLR LGI4 LHFPL6 LIMS2 LIN7A LIPA LMBR1L LMNA LMO7 LMOD2 LMOD3 LOC102723996 LOC102724428 LOC102724560 LOXL2 LPAR4 LPCAT4 LRFN4 LRP1 LRP4 LRRC1 LRRC14B LRRC17 LRRC2 LRRC39 LRRC8C LRRN3 LSS LTBP3 LYPD6B LZTS1 MACROD1 MAF MAFA MAMDC4 MAMSTR MAN1A1 MANBA MAP1LC3B MAP1LC3C MAP3K7CL MAPRE3 MAST2 MAST3 MBP MEF2A MEF2C MEGF9 MEX3C MFAP3L MFAP4 MFSD2A MGST1 MICU1 MID1 MID1IP1 MISP MLIP MLLT11 MLPH MLXIPL MMAB MMD MMP11 MMP16 MMP19 MMP2 MOB1B MOCOS MOK MPI MPP2 MPP4 MPPE1 MRAS MRLN MSMO1 MSRB3 MSTN MTHFD1L MTHFD2 MTMR11 MUC1 MUSTN1 MVK MYADM MYBPC2 MYBPH MYCL MYEF2 MYH1 MYH2 MYH3 MYH6 MYH7 MYH7B MYH8 MYL1 MYL11 MYL2 MYL4 MYL6B MYMK MYMX MYO18A MYO1C MYO1D MYOG MYOM1 MYOM3 MYORG MYOT MYOZ2 MYPN MYT1L N4BP3 NAGPA NAP1L5 NAV3 NCAM1 NDRG2 NEB NEIL2 NEO1 NES NEU4 NEURL1 NEXN NFIC NFKB1 NFKBIA NHLRC2 NID1 NLRP1 NME9 NMNAT2 NMRK2 NNAT NPAS2 NPNT NR4A1 NRCAM NRG1 NRP1 NRP2 NT5C1A NT5DC3 NUAK1 NUDT14 NUPR1 OAS1 OAS2 OAS3 OBSCN OLFML2A OSGIN2 OSR1 OTOF OTUD1 OXER1 P2RX5 P3H3 PABPC1L PACS2 PACSIN1 PACSIN2 PADI2 PALD1 PALM PAPLN PAPPA PAPPA2 PAPSS2 PAQR5 PARD6G PARM1 PAWR PCBD1 PCBD2 PCDHA4 PCK2 PCNX2 PCSK5 PCSK9 PCYOX1 PDCD1LG2 PDE1A PDE2A PDE4A PDE5A PDGFB PDGFRB PDLIM3 PDLIM5 PDZK1 PELI2 PGAM2 PGBD5 PGM2L1 PGM5 PHACTR3 PHGDH PHKG1 PHOSPHO1 PIANP PIDD1 PIK3IP1 PILRB PKDCC PKHD1 PLA2G4C PLAAT3 PLAAT5 PLAU PLCB4 PLEKHA4 PLEKHA7 PLEKHA8 PLEKHG5 PLOD2 PLSCR4 PLXDC1 PLXDC2 PLXNB1 PM20D2 PNPLA3 PODNL1 PODXL POFUT3 POLA2 POM121 POMK POSTN PPFIBP2 PPL PPM1D PPM1E PPP1R12B PPP1R13B PPP1R15A PPP1R9A PPP2R3B PRCP PRELID3B PREPL PRKAA2 PRKAG3 PRKCA PRLHR PROB1 PRODH PROX1 PRR5 PRRX1 PRSS12 PRSS23 PSAT1 PSD3 PSEN2 PSG1 PSPH PTCHD4 PTGDS PTGES3L PTGES3L-AARSD1 PTGIS PTK7 PTP4A3 PTPRJ PTPRM PTPRR PTX3 PURB PVR PXDN PXN PXYLP1 PYCR1 QSOX1 RAB11FIP2 RAB27B RAB39B RAG1 RAI2 RALBP1 RAPGEF1 RAPGEF2 RAPGEF5 RAPH1 RARRES2 RASA4B RASD2 RASL10B RASSF2 RASSF4 RBFOX1 RBFOX2 RBM18 RBM24 RBPMS RCSD1 RDH5 REEP1 REEP6 RELL1 RFESD RGL1 RGR RGS17 RHOB RIMS3 RINL RIOK3 RIPOR2 RNF122 RNF150 RNF187 RNF6 RORB RPS6KA2 RPS6KA6 RPS6KL1 RRAD RRAGD RRM2B RRN3 RTL3 RTN4R RTTN RUNX1T1 RYR1 S100A10 S100A4 SACK1H SAG SAXO6 SBDS SBK2 SBSPON SCAMP2 SCD SCD5 SCN4A SELENOP SELENOW SEMA3C SEMA3E SEMA3F SEMA4B SEMA4F SEMA7A SEPTIN4 SEPTIN9 SERINC1 SERINC2 SERPINA3 SERPINA5 SERPINB1 SERPINB12 SERPINB9 SERPINE1 SESN1 SETD7 SFRP5 SGCB SGCD SGCG SGK1 SGTB SH3KBP1 SHD SHISA2 SHISA9 SHMT2 SHROOM3 SIRPA SIRT2 SIX4 SLC12A7 SLC1A3 SLC1A4 SLC22A17 SLC22A23 SLC24A2 SLC25A25 SLC25A27 SLC25A34 SLC25A4 SLC26A4 SLC29A1 SLC2A5 SLC30A7 SLC35E4 SLC38A1 SLC38A4 SLC38A5 SLC3A2 SLC47A1 SLC4A3 SLC4A4 SLC6A15 SLC6A9 SLC7A1 SLC7A5 SLC8A1 SLN SLX9 SMDT1 SMG7 SMIM20 SMIM43 SMIM5 SMO SMPD1 SMPX SMYD1 SNN SNTB1 SNX21 SNX24 SOD3 SOHLH2 SORBS1 SORBS2 SOX8 SPARCL1 SPATA18 SPATA6 SPECC1 SPRY2 SPTBN1 SREBF1 SREBF2 SRL SRPK3 SRPX2 SSBP4 SSPN ST6GALNAC5 ST8SIA2 ST8SIA4 STAB2 STAC3 STARD4 STARD8 STC1 STK10 STK39 STON1 STRAP STX1B STYXL2 SUCO SULF1 SULF2 SV2A SVEP1 SVIL SYN2 SYNC SYNGR2 SYNPO SYNPO2 SYNPO2L SYPL2 SYT11 SYTL2 TAF13 TAF5 TAMALIN TBC1D1 TBC1D3D TBC1D8 TBX1 TCEA3 TCF12 TCP11L2 TDRKH TEAD4 TENM2 TESK2 TEX2 TGFB1 TGFB3 TGFBR2 TGFBR3 THEM4 TIGAR TIMP3 TJP2 TKT TLCD3B TLR4 TM7SF2 TMCC2 TMCC3 TMEFF2 TMEM100 TMEM169 TMEM182 TMEM243 TMEM255A TMEM38A TMEM38B TMEM59L TMEM9B TMOD1 TMT1B TMTC2 TNFAIP2 TNFRSF10A TNFRSF10D TNFRSF25 TNNC1 TNNC2 TNNI1 TNNI2 TNNT1 TNNT2 TNNT3 TNS1 TP53I11 TP63 TPM1 TPM2 TPPP3 TPTEP2-CSNK1E TRAF4 TRAF5 TRIM22 TRIM36 TRIM54 TRIM63 TRIM72 TRIM8 TRPC4 TRPM4 TSLIG3C TSPAN11 TSPAN14 TSPAN33 TSPAN6 TSPAN7 TSPAN9 TTC13 TTC9 TTN TUBA1A TUBA1C TUBB2B TUBB6 TUBG2 TXLNB UBAP2 UBASH3B UFL1 ULBP1 UNC45B UNC5B UNC5C USP18 USP54 UST UTP11 UTS2R VASH2 VASN VCAM1 VDR VGLL2 VSTM2L VSTM4 VWCE WARS1 WDR5 WIPF3 WSCD1 WWTR1 XG XIRP1 XKR8 XYLT2 YARS1 YTHDF3 YWHAZ ZBTB18 ZBTB43 ZBTB47 ZEB1 ZFP36 ZMAT3 ZNF106 ZNF280B ZNF33B ZNF365 ZNF366 ZNF43 ZNF438 ZNF556 ZNF639 ZNF780B

Column: 401_2024_2794_MOESM1_ESM.xlsx-Supplementary_Table_2-Unnamed_14
Genes (1139): ABAT ABCA12 ABCA3 ABCA8 ABCD1 ABL2 ABLIM1 ABLIM2 ABLIM3 ABTB2 ACAN ACHE ACO1 ACOT1 ACOT11 ACSL3 ACSS3 ACTA1 ACTA2 ACTC1 ACTN2 ADAM12 ADAMTS12 ADAMTS2 ADAMTS9 ADAMTSL4 ADAMTSL5 ADCK5 ADGRB2 ADGRG1 ADM2 ADRA2C ADRB2 AEN AFAP1L1 AGAP2 AGL AGPAT5 AGT AHNAK2 AIF1L AIG1 AIMP1 AIRE AJUBA AK1 AK2 AKAP1 AKAP6 AKAP7 ALDH1B1 ALDH1L2 ALDH3B1 ALOX15B ALOX5AP ALPK3 ALS2CL ANGPT1 ANGPTL2 ANGPTL7 ANK1 ANK2 ANKRA2 ANKRD1 ANKRD33B ANKRD44 ANKRD46 AP1S1 APBA1 APOBEC2 APOBEC3C APOC1 APOE APOL5 APOLD1 ARHGAP6 ARHGAP9 ARHGEF37 ARID3A ARID5A ARL4A ARL4D ARL6IP5 ARMH4 ARPP21 ARX ASAH2 ASAP3 ASB16 ASB2 ASCC1 ASCC3 ASNS ATF3 ATF6 ATOSB ATP1A1 ATP1A2 ATP1B1 ATP2A1 ATP2A2 ATP2A3 ATRNL1 AUH AVL9 AXIN2 AZIN2 B3GALNT1 B3GALT2 BAX BCAM BCAS1 BCHE BCR BEST3 BGLAP BHLHE40 BICD2 BID BIN1 BLCAP BMF BOC BSCL2 BTBD6 BTN3A1 BTN3A3 C10orf71 C19orf47 C1QTNF6 C1orf105 C1orf198 C3orf52 CACNA1S CACNB1 CACNG1 CACNG4 CACNG6 CAMK2A CAND2 CAP2 CAPG CARMIL1 CARNS1 CASKIN2 CASP9 CASQ2 CASS4 CASTOR2 CASZ1 CAV3 CAVIN4 CBS CCDC141 CCDC3 CCDC69 CCDC80 CCDC85A CCDC88C CCDC9B CCNA1 CD14 CD200 CD24 CD274 CD34 CD36 CD55 CD9 CDC42EP1 CDC73 CDCP1 CDH11 CDH4 CDK18 CDK5R1 CDKN1C CDKN2B CEACAM16 CEACAM19 CEBPB CEBPG CELSR1 CEMIP CEND1 CEP126 CEP70 CERCAM CFAP44 CFHR1 CFI CFL2 CHAC1 CHADL CHCHD10 CHI3L2 CHRD CHRNB1 CHRND CHRNG CHST11 CHST2 CIAO2B CKB CKM CLCN4 CLIP3 CLSTN1 CLTCL1 CMBL CMIP CNPY1 CNTNAP1 COBL COG2 COL12A1 COL14A1 COL18A1 COL1A1 COL1A2 COL3A1 COL4A3 COL4A4 COL4A5 COL4A6 COL5A1 COL5A2 COL5A3 COL8A1 COLEC12 COPG2 CORO7 CORO7-PAM16 COX6A2 CPE CPEB1 CPEB4 CPM CPT1C CPZ CRACR2B CRIP2 CRLF3 CRPPA CRYAB CSDC2 CSRP2 CTSF CTSH CUZD1 CYB561A3 CYB5B CYB5R1 CYFIP2 CYP27A1 CYP2R1 CYRIB CYTIP DAG1 DBI DBN1 DBNDD1 DCAF6 DCLK1 DCLK2 DDIT4L DENND11 DEPTOR DGKI DHCR24 DHCR7 DIO2 DIRAS1 DKK1 DKK3 DLK2 DLL1 DMC1 DMKN DMPK DNAJA4 DNAJB5 DNAJC12 DOK3 DOK7 DPP4 DR1 DRAM1 DSE DTNA DUSP5 DUSP8 DYSF EBPL EDA2R EDN1 EDNRB EEF1A2 EEF1AKMT4 EEPD1 EFEMP1 EFHD1 EFHD2 EGLN3 EGR1 EGR2 EGR3 EHBP1L1 EHD3 EIF2S1 ELAVL2 ELOVL3 ELOVL4 EMID1 EML6 EN2 ENC1 ENDOD1 ENO3 ENPP1 ENPP4 EPB41L1 EPHA2 EPHA7 EPHB2 ERAP2 ERBB3 ERI3 ERMP1 ESYT1 ETNK1 EVA1B EXTL1 F13A1 FABP3 FADS1 FADS2 FAIM FAM107B FAM171A2 FAM222A FAM78A FAM9C FAS FAT3 FAT4 FBLIM1 FBLN5 FBN1 FBN2 FBXL16 FBXL22 FBXO33 FDFT1 FDPS FDXR FEM1A FER1L6 FEZ1 FGD4 FGF10 FGF13 FGF2 FHL1 FHOD3 FILIP1 FITM1 FKBP11 FLVCR2 FMN1 FMNL1 FNDC5 FOLR1 FOSL1 FOXN2 FOXO6 FOXP2 FRMD4B FRY FSD1 FST FSTL1 FUS FXYD1 FZD8 FZD9 GAB1 GAB2 GABBR2 GABRE GADD45G GALNT2 GALNT4 GALNT5 GAS6 GATM GBP3 GCLM GCNT1 GCNT3 GDF1 GDF6 GDPD5 GFOD1 GGA2 GJA1 GJD4 GLB1 GLT8D2 GLUL GMPR GNAI1 GNAZ GNB3 GNG2 GNS GOLGA8O GPC2 GPM6B GPT2 GRAMD2B GRB10 GREB1L GRIA1 GRIP2 GSG1 GXYLT1 GYG2 GYS1 HACD1 HAPLN3 HDAC9 HDDC2 HES4 HES6 HEXA HEY1 HIP1 HJV HK2 HMGA2 HMGCS1 HNMT HOXC5 HRC HSD11B2 HSD17B12 HSPB1 HSPB2 HSPB3 HSPB6 HSPB8 IBSP ICAM1 ICOSLG ID1 IDH2 IDI1 IDNK IER2 IFI27 IFI6 IFIH1 IFIT1 IFITM1 IGF2 IGFBP2 IGFBP3 IGFBP4 IGFBPL1 IGFN1 IGSF22 IGSF23 IKBIP IL11 IL11RA IL1RAP IL20RA IL32 IL34 IL6R INHBE INMT INPP4B INPPL1 INSIG1 INSYN2A IQANK1 IRF2BPL ISG15 ITGA1 ITGA4 ITGA6 ITGB1BP2 ITGB6 ITGB8 ITGBL1 ITM2C JAG2 JAM2 JCHAIN JDP2 JPH1 JPH2 JPT1 JUNB JUND KANK1 KCNJ11 KCNJ12 KCNJ2 KCNK2 KCNK3 KCNN3 KCNQ4 KCNS3 KIAA1217 KIAA1549 KIAA1671 KIF1B KIF26B KIF5B KLF2 KLF4 KLF5 KLF6 KLHL29 KLHL30 KLHL31 KLHL40 KRCC1 KREMEN1 KRT80 L1CAM LAD1 LAMA4 LAPTM5 LBP LCN8 LCNL1 LDB3 LDLR LGI4 LHFPL6 LIMS2 LIN7A LIPA LMBR1L LMNA LMO7 LMOD2 LMOD3 LOXL2 LPAR4 LPCAT4 LRFN4 LRP1 LRP4 LRRC1 LRRC14B LRRC17 LRRC2 LRRC39 LRRC8C LRRN3 LSS LTBP3 LYPD6B LZTS1 MACROD1 MAF MAFA MAMDC4 MAMSTR MAN1A1 MANBA MAP1LC3B MAP1LC3C MAP3K7CL MAPRE3 MAST2 MAST3 MBP MEF2A MEF2C MEGF9 MEX3C MFAP3L MFAP4 MFSD2A MGST1 MICU1 MID1 MID1IP1 MISP MLIP MLLT11 MLPH MLXIPL MMAB MMD MMP11 MMP16 MMP19 MMP2 MOB1B MOCOS MOK MPI MPP2 MPP4 MPPE1 MRAS MRLN MSMO1 MSRB3 MSTN MTHFD1L MTHFD2 MTMR11 MUC1 MUSTN1 MVK MYADM MYBPC2 MYBPH MYCL MYEF2 MYH1 MYH2 MYH3 MYH6 MYH7 MYH7B MYH8 MYL1 MYL11 MYL2 MYL4 MYL6B MYMK MYMX MYO18A MYO1C MYO1D MYOG MYOM1 MYOM3 MYORG MYOT MYOZ2 MYPN MYT1L N4BP3 NAGPA NAP1L5 NAV3 NCAM1 NDRG2 NEB NEIL2 NEO1 NES NEU4 NEURL1 NEXN NFIC NFKB1 NFKBIA NHLRC2 NID1 NLRP1 NME9 NMNAT2 NMRK2 NNAT NPAS2 NPNT NR4A1 NRCAM NRG1 NRP1 NRP2 NT5C1A NT5DC3 NUAK1 NUDT14 NUPR1 OAS1 OAS2 OAS3 OBSCN OLFML2A OSGIN2 OSR1 OTOF OTUD1 OXER1 P2RX5 P3H3 PABPC1L PACS2 PACSIN1 PACSIN2 PADI2 PALD1 PALM PAPLN PAPPA PAPPA2 PAPSS2 PAQR5 PARD6G PARM1 PAWR PCBD1 PCBD2 PCDHA4 PCK2 PCNX2 PCSK5 PCSK9 PCYOX1 PDCD1LG2 PDE1A PDE2A PDE4A PDE5A PDGFB PDGFRB PDLIM3 PDLIM5 PDZK1 PELI2 PGAM2 PGBD5 PGM2L1 PGM5 PHACTR3 PHGDH PHKG1 PHOSPHO1 PIANP PIDD1 PIK3IP1 PILRB PKDCC PKHD1 PLA2G4C PLAAT3 PLAAT5 PLAU PLCB4 PLEKHA4 PLEKHA7 PLEKHA8 PLEKHG5 PLOD2 PLSCR4 PLXDC1 PLXDC2 PLXNB1 PM20D2 PNPLA3 PODNL1 PODXL POFUT3 POLA2 POM121 POMK POSTN PPFIBP2 PPL PPM1D PPM1E PPP1R12B PPP1R13B PPP1R15A PPP1R9A PPP2R3B PRCP PRELID3B PREPL PRKAA2 PRKAG3 PRKCA PRLHR PROB1 PRODH PROX1 PRR5 PRRX1 PRSS12 PRSS23 PSAT1 PSD3 PSEN2 PSG1 PSPH PTCHD4 PTGDS PTGES3L PTGES3L-AARSD1 PTGIS PTK7 PTP4A3 PTPRJ PTPRM PTPRR PTX3 PURB PVR PXDN PXN PXYLP1 PYCR1 QSOX1 RAB11FIP2 RAB27B RAB39B RAG1 RAI2 RALBP1 RAPGEF1 RAPGEF2 RAPGEF5 RAPH1 RARRES2 RASA4B RASD2 RASL10B RASSF2 RASSF4 RBFOX1 RBFOX2 RBM18 RBM24 RBPMS RCSD1 RDH5 REEP1 REEP6 RELL1 RFESD RFLNA RGL1 RGR RGS17 RHOB RIMS3 RINL RIOK3 RIPOR2 RNF122 RNF150 RNF187 RNF6 RORB RPS6KA2 RPS6KA6 RPS6KL1 RRAD RRAGD RRM2B RRN3 RTL3 RTN4R RTTN RUNX1T1 RYR1 S100A10 S100A4 SACK1H SAG SAXO6 SBDS SBK2 SBSPON SCAMP2 SCD SCD5 SCN4A SELENOP SELENOW SEMA3C SEMA3E SEMA3F SEMA4B SEMA4F SEMA7A SEPTIN4 SEPTIN9 SERINC1 SERINC2 SERPINA3 SERPINA5 SERPINB1 SERPINB12 SERPINB9 SERPINE1 SESN1 SETD7 SFRP5 SGCB SGCD SGCG SGK1 SGTB SH3KBP1 SHD SHISA2 SHISA9 SHMT2 SHROOM3 SIRPA SIRT2 SIX4 SLC12A7 SLC1A3 SLC1A4 SLC22A17 SLC22A23 SLC24A2 SLC25A25 SLC25A27 SLC25A34 SLC25A4 SLC26A4 SLC29A1 SLC2A5 SLC30A7 SLC35E4 SLC38A1 SLC38A4 SLC38A5 SLC3A2 SLC47A1 SLC4A3 SLC4A4 SLC6A15 SLC6A9 SLC7A1 SLC7A5 SLC8A1 SLN SLX9 SMDT1 SMG7 SMIM20 SMIM43 SMIM5 SMO SMPD1 SMPX SMYD1 SNN SNTB1 SNX21 SNX24 SOD3 SOHLH2 SORBS1 SORBS2 SOX8 SPARCL1 SPATA18 SPATA6 SPECC1 SPRY2 SPTBN1 SREBF1 SREBF2 SRL SRPK3 SRPX2 SSBP4 SSPN ST6GALNAC5 ST8SIA2 ST8SIA4 STAB2 STAC3 STARD4 STARD8 STC1 STK10 STK39 STON1 STRAP STX1B SUCO SULF1 SULF2 SV2A SVEP1 SVIL SYN2 SYNC SYNGR2 SYNPO SYNPO2 SYNPO2L SYPL2 SYT11 SYTL2 TAF13 TAF5 TAMALIN TBC1D1 TBC1D3D TBC1D8 TBX1 TCEA3 TCF12 TCP11L2 TDRKH TEAD4 TENM2 TESK2 TEX2 TGFB1 TGFB3 TGFBR2 TGFBR3 THEM4 TIGAR TIMP3 TJP2 TKT TLCD3B TLR4 TM7SF2 TMCC2 TMCC3 TMEFF2 TMEM100 TMEM169 TMEM182 TMEM243 TMEM255A TMEM38A TMEM38B TMEM59L TMEM9B TMOD1 TMT1B TMTC2 TNFAIP2 TNFRSF10A TNFRSF10D TNFRSF25 TNNC1 TNNC2 TNNI1 TNNI2 TNNT1 TNNT2 TNNT3 TNS1 TP53I11 TP63 TPM1 TPM2 TPPP3 TPTEP2-CSNK1E TRAF4 TRAF5 TRIM22 TRIM36 TRIM54 TRIM63 TRIM72 TRIM8 TRPC4 TRPM4 TSLIG3C TSPAN11 TSPAN14 TSPAN33 TSPAN6 TSPAN7 TSPAN9 TTC13 TTC9 TTN TUBA1A TUBA1C TUBB2B TUBB6 TUBG2 TXLNB UBAP2 UBASH3B UFL1 ULBP1 UNC45B UNC5B UNC5C USP18 USP54 UST UTP11 UTS2R VASH2 VASN VCAM1 VDR VGLL2 VSTM2L VSTM4 VWCE WARS1 WDR5 WIPF3 WSCD1 WWTR1 XG XIRP1 XKR8 XYLT2 YARS1 YTHDF3 YWHAZ ZBTB18 ZBTB43 ZBTB47 ZEB1 ZFP36 ZMAT3 ZNF106 ZNF280B ZNF33B ZNF365 ZNF366 ZNF43 ZNF438 ZNF556 ZNF639 ZNF780B

Column: 401_2024_2794_MOESM1_ESM.xlsx-Supplementary_Table_4_TF_motif-ISMARA_TF_motif_enrichment
Genes (178): AIRE ARID3A ARID5A ATF4 ATF6 BARHL1 BARX1 BATF BATF3 BCL6B CDX1 CDX2 CEBPA CEBPB CEBPG CENPB CREB1 CREB3L2 CXXC1 DBP DDIT3 DMBX1 DMC1 DPRX E2F6 E2F8 EBF1 EBF3 EMX1 EOMES ETV2 ETV3 EZH2 FOXN1 FUBP1 GATA5 GFI1B GLI2 GLI3 GLIS1 GLIS2 GMEB1 GMEB2 GRHL1 GZF1 HAND1 HBP1 HDX HESX1 HIC1 HIC2 HIVEP1 HMX1 HMX3 HNF4G HOMEZ HOXA13 HOXA4 HOXA6 HOXB3 HOXB5 HOXC11 HOXC13 HOXD9 IKZF1 INSM1 IRX3 IRX5 ISL1 ISL2 ISX JDP2 JUN JUND KLF13 KLF15 KLF7 LEF1 LHX2 MAFA MAFK MECOM MEF2B MEF2C MEIS1 MLXIPL MYB MYBL1 MYF6 MYOD1 MZF1 NANOG NFATC1 NFATC4 NFE2L1 NHLH1 NKX2-1 NKX2-3 NKX6-3 NR0B1 NR1I3 NR2C1 NR2E1 NR2E3 NR4A3 NR5A2 NRF1 ONECUT1 OTX1 OVOL1 PAX3 PAX4 PAX8 PBX1 PDX1 PGR PITX2 POU4F2 POU6F2 PPARA PPARD PPARG PRDM1 PRDM4 PTF1A RBPJ REL REST RFX5 RHOXF1 RORA RORC RXRG SHOX SIX4 SMAD1 SMAD2 SOX1 SOX21 SOX9 SP100 SREBF2 SRF SRY STAT5B STAT6 TAF1 TAL1 TBX2 TBX20 TBX5 TBXT TCF21 TCF7L1 TEAD4 TFAP2B TFDP1 TLX2 TP53 TP63 UBP1 VSX1 WRNIP1 XBP1 ZBTB14 ZBTB18 ZBTB3 ZBTB6 ZFHX3 ZFX ZKSCAN3 ZNF148 ZNF232 ZNF274 ZNF333 ZNF423 ZNF691 ZSCAN4
